Paper: PMC4840288
Source: Rummagene, which extracts columns of genes from supplementary tables. Genes are given as human symbols even where the study used another organism, and not in the table's order.

Column: main.nxml--Gene
Caption: [10], [11]. TP53 is the most frequently mutated gene in ductal carcinoma (DC, see **Table 1**)  Prevalence of gene mutations in ductal carcinomas of the breastTP53PIK3CAGATA3BRCA1ARID1AAPCCASC5NUP98AKAP9PTENAKT1KITNOTCH1MYH9MLL3CDH1BRCA2KRASEGFRERBB2BRAFHRAS
Genes (22): AKAP9 AKT1 APC ARID1A BRAF BRCA1 BRCA2 CDH1 EGFR ERBB2 GATA3 HRAS KIT KMT2C KNL1 KRAS MYH9 NOTCH1 NUP98 PIK3CA PTEN TP53
